Source: Rummagene, which extracts columns of genes from supplementary tables. Genes are given as human symbols even where the study used another organism, and not in the table's order.

Genes (253): TLR6, LY6G6C, SLCO3A1, RHCG, CA9, ANTXR2, CD86, AANAT, BICDL2, PARP14, HELZ2, OXCT1, MMP13, LIPH, TNC, CLDN1, SRC, TXNDC5, NKPD1, OSMR, TGM6, GABRE, P4HA3, ARPC1B, SDR16C5, CFAP69, KCNQ1, PDZK1IP1, SORD, AHNAK, CARD14, FAM171A1, CA13, IFI35, PML, TMEM132E, IFI44, FBLN7, TRAPPC6A, C3AR1, MMP1, MYH14, IQGAP2, PPP1R18, TMEM184A, TYRP1, RAI14, TMEM54, TCIRG1, FGFBP1, SPTBN2, POF1B, HCK, DCBLD2, PLEKHO2, ACE2, NEK6, LPAR5, VIPR1, LTBP1, CTNNBIP1, ADCY7, AGFG2, DTX3L, HTRA1, DHX58, DLG2, SERPINB13, RHOV, MRC2, KLK13, ACSF2, TPPP, SLC39A8, COL15A1, GSDMD, EMP2, IRF9, SEPTIN5, EVI2B, AFAP1, SPINK7, PTPRU, CD63, PYCR1, CFB, NAV1, VSIG10L, DUSP16, BGN, ADA, NDRG2, DSE, HSPA2, PLA2G4E, ITGB4, SLC25A29, SEPTIN9, PARP15, CNP, LYPD3, PLOD3, GSTM1, LRRC32, KCNK7, MYOF, IMPA2, PPP1R3B, IFIT2, MALT1, AACS, PLBD1, FKBP10, NHERF4, ETV4, PARP9, UGT1A6, TGM3, ITIH5, ACTN1, RUNX2, MAMDC2, STK10, CRNN, STEAP2, RHBG, LGALS9, PCDH12, SPINK5, STRA6, PCDHGB1, IL20RA, CES1, AQP3, MYO3A, COTL1, PLAU, KRT23, MFAP3L, STK17B, GDA, LRRC26, RASL11A, HOPX, CNDP1, DUOXA1, ALCAM, RAPGEF3, ACADL, SULF2, APBB1IP, KPRP, EFHC2, C6orf132, COL4A2, SLC24A4, C6orf15, LYN, ITGB1, ENDOU, GSTM4, ATP12A, UGDH, FNDC3B, FADS2, PKP2, ETS1, KRT7, OTX1, TMEM132A, KLF4, MUC21, C1orf56, LGALS3BP, ANKRD35, FBLIM1, ELK3, CHSY1, C22orf31, RPS6KB2, PTK7, CD180, ACVR2A, IRAG2, A2ML1, TRPM1, LIMK1, EIF2AK2, PHYHIP, CYP2F1, GDPD2, MGLL, KCTD1, TMC8, RNF222, CD82, GPD1L, ANGPTL7, HERC5, ESYT3, MAGI1, TRIM29, PRODH, PHLDB2, C1QTNF6, ADIRF, PRMT2IP, PLAAT4, TMOD4, DMPK, STEAP1, SLC16A1, BAMBI, PMEPA1, ATP13A4, IFIT3, COL4A1, BCKDHB, DCT, TLCD3A, HPGD, MMP14, ANKS4B, PMEL, RASL10A, B4GALNT3, ELF5, SLC23A1, RGS20, TMC4, CPEB4, MYLK3, OSGIN1, MICAL1, DSG1, SULF1, BNIPL, SH3PXD2B, LMO7, HHIPL1, OAS2, CD22, NSMF, SRGN, PJA1, MOV10, MACROD1, TPRG1, ACSBG1, FST, SEMA4F, FZD2, PDLIM2
Column: pgen.1005277.s002.xls-Table_S2C-DESeq_ttest-Unnamed_1
Caption: high determined as described [2], with the percentages shown in the Y-axis. See also **S2B Table**  RNA-seq analysis results.A. Canine oSCC RNA-seq read mapping summary. B. Low, normal, and high gene expression groups with a 95% confidence interval cutoff following a published method. C. Differentially expressed genes between tumors and normal samples found by both DESeq and t-test at FDR<0.1. D-G: Functional Annotation of the 1st (D), 2nd (E), 3rd (F), and 4th (G) group of genes differentially expressed between tumors and normal samples in Fig 3B by DAVID (p≤0.05). H. Canine oSCC RNA-seq reads that match sequences from the CPV or HPV genomes by Tophat. I. Sequence mutations found in canine samples using RNA-seq reads.(XLS)  Click here for additional data file

Genes (62): PLAT, ADGRA2, SLC20A2, CSGALNACT1, ESYT2, IDO2, DDHD2, PSD3, PAXIP1, SH2D4A, NSD3, RBM33, GOT1L1, TACC1, PLPP5, VIPR2, ADAM18, GPAT4, ERLIN2, PLEKHA2, LSM1, UBE3C, POLB, DPP6, STAR, IDO1, ANK1, FNTA, KAT6A, ASH2L, HGSNAT, GOLGA7, THAP1, PTPRN2, HTRA4, MNX1, VDAC3, SHH, ADAM32, RAB11FIP1, DYNC2I1, SFRP1, AP3M2, HOOK3, EIF4EBP1, DKK4, CHRNB3, NCAPG2, LMBR1, SMIM19, ZMAT4, RNF32, IKBKB, ADAM2, NOM1, ADAM9, LETM2, TM2D2, RNF170, INTS10, FGFR1, DNAJB6
Column: pgen.1005277.s001.xls-Table_S1C-240-Chr16_Amp-Table_S1C_Genes_harbored_by_the_focal_amplification_on_the_chromosome_16_chr16_20874453-30664857_in_tumor_2401
Caption: different dog breeds, including four Labrador retrievers, three mixed breeds, and others listed in **S1A Table**  Case information and aCGH analysis results.A. Canine HNSCC case information. B. CNAs of canine HNSCCs determined by aCGH analysis, and the significantly enriched functions and pathways of amplified/deleted genes found by DAVID (p≤0.05). C. Genes harbored by the focal amplification on the chromosome 16 (chr16:20874453–30664857) in tumor 240. D. Significantly enriched functional groups of amplified and overexpressed genes in tumor 240 by DAVID (p≤0.05). E. Amplified genes in canine HNSCCs found by aCGH analysis. F. Deleted genes in canine HNSCCs found by aCGH analysis. G. Recurrently amplified/deleted genes identified by GISTIC in canine HNSCCs at FDR< = 0.2. H. Evaluation of the difference between DCGs and PCGs identified on human 8q.(XLS)  Click here for additional data file

Genes (1966): AUH, OBI1, ADAM32, ZCCHC24, ALDH1L2, VPS16, STAT1, CASQ2, PPP1R9A, ANKHD1, TRIM44, ZNF532, KANSL1L, ICE1, ABHD10, ASH2L, LRP5, SOX9, SYBU, TRIM47, MYH15, CD63, WWP1, GFAP, UBOX5, FBXO9, C5, TM2D2, RGPD5, FGF4, NCKAP5, DISP3, ANXA13, OTOR, ADAM11, ALDH5A1, SULT4A1, HEATR4, POLR2J, AIRE, NXPE3, MET, GALC, RALA, MTRR, PROKR2, DCAF13, CYP26B1, CEP128, PPIL1, SMOC2, SLURP1, DUT, CDK11B, GSDMC, AGO2, GGCX, RANBP10, CFAP69, PTDSS2, TMEM150B, NUDT8, CEPT1, AMPH, NTM, MNMIP1, TG, WDPCP, MGST2, RBM18, MSS51, FZD6, GLI4, REST, IRAK4, CPNE2, VEGFA, NCAPH, CDC34, FREM2, PLD4, SUGCT, USP46, BRF1, ALOX15, NEO1, MFSD6, PIGU, RALGAPA1, MYH14, CHURC1-FNTB, SDR9C7, SKAP1, CSMD1, MCC, SLC25A13, CUBN, ASB4, CA8, LSM1, ARL17B, DMXL1, SLCO4A1, EREG, MTOR, CYP51A1, EPB41L2, STEAP2, TBC1D7, GATA3, CDK11A, C8orf58, LMBRD1, VCL, FAF1, SLC28A2, GTPBP10, CTTN, GRSF1, DCUN1D4, FADD, PES1, KCNQ2, MPP2, EMC2, FAM135B, WFS1, CTNNA2, RPGRIP1, RTRAF, CCDC166, MCM8, CLASP1, SLC45A4, FNDC4, ETV6, IWS1, ATOSA, DEPTOR, PNPLA7, LDLRAD3, PHACTR3, HOOK1, CDK19, DGKA, PIP, SLC24A3, CNGA1, GSAP, NDUFB9, GPHN, COL21A1, TMEM207, HK2, MAT2A, SCAPER, CSGALNACT1, USP10, LAMA5, ANKRD46, HCK, MINDY4, FBXO40, AFAP1L1, CALB1, PSMB4, TBC1D24, RGS11, RFX4, SLC40A1, SEBOX, PON1, SLC33A2, PAMR1, BPIFA1, ANK1, LYPD6B, NIPAL1, RELB, TEX35, TRPC4AP, FBXL13, SLC30A9, LHCGR, FDXR, CALCOCO1, CABP5, ADAMTSL1, DHX30, PRIMA1, RANBP2, CDK13, TMIGD1, TOX, RIDA, FLNC, ANKDD1A, STAP2, WDCP, CEP152, FIBCD1, OSBPL2, PPP2R2A, TLR9, PHIP, ADCY2, FAM91A1, TRIM33, IL15, CNOT7, POU6F2, AHSP, SNX5, PEX14, POLR1E, SNRPB2, NALCN, C1orf185, DCSTAMP, TOGARAM1, OSBPL3, ADGRA2, PYCR3, TRABD2A, ABCG1, ORC4, TBC1D31, SMIM19, NLN, FXYD3, AP2A1, NOL6, AMTN, SYNE3, ARMC10, FER1L6, SOS1, SUN5, CACNA1H, FSIP1, PACS2, PECAM1, ZBTB45, PHF14, ZP3, SEMA3D, WNT8B, ADAM10, NMU, NOA1, HSPB1, VRK1, SRP54, TBX10, DDX18, ZNF334, CD207, ACY3, CCM2L, COMMD8, DCBLD2, SLC35D3, PLEKHG1, PHF20L1, LNX2, TXNDC16, SCRIB, UNC79, TMEM63B, GNAS, TRAPPC9, NBEA, PPP2R5E, APP, PSMB10, RIMS2, DNMT3L, ZNF341, MAL2, LETM2, ATP6V0D1, VNN1, MCRIP1, GC, DOK5, CWC22, SULT1A4, KATNIP, MATN2, EXOSC4, ROS1, SHC3, NFATC2, EVL, PSME4, NUP54, STAP1, CYTH3, RHCG, ANO2, AGPAT2, SLC37A1, DOCK2, AKT2, TPX2, DNER, FMNL1, ABR, CARD9, MEOX1, AFM, MPP4, DNAJC7, ISM1, RNF170, DCUN1D1, CARMIL2, SETD3, ARIH1, LRGUK, MTERF1, ZCCHC14, PKN1, FIGN, NUP85, AREL1, PTPRK, MYLK, FAT2, MARCHF10, JRK, ADAM18, PAG1, FBXO38, TACC1, SMOC1, COL12A1, TET1, PKP4, GPSM1, PSMC2, NUDT7, POGZ, EFCAB6, LMO7, DSCC1, P3H2, SCN3A, RAB23, NRXN3, PPP2R3C, CMAS, PDHX, DHTKD1, CSN3, NAB1, FMN1, RUFY1, CCN4, PDSS1, MMS22L, NFIC, BICC1, SLC22A3, GPT, YAE1, P4HB, KCNQ3, NEDD4L, RUBCN, GRINA, PCBP4, LIMS2, NOM1, ODAM, TRUB2, SMPD3, RASL11B, TPRG1, LTBP1, LRRC45, DDHD2, PARP16, TMEM45B, HGS, YWHAB, IGFBP7, DNAAF19, HSPB9, COL28A1, TBCB, NSMCE2, GCGR, IFTAP, DUS2, NCAPG2, KBTBD2, RFC5, CLGN, PLPP3, RAPGEF5, TNS3, SP4, MAP1LC3B2, ANKRD17, TGFBRAP1, SLC16A7, PEX7, EML1, FNTB, ASTL, SPIN1, GALNT9, SLC26A5, PDGFRA, SRD5A3, MTBP, CBLL1, TNXB, PLCB1, DSCAML1, SLCO5A1, HYKK, PSD3, YTHDC1, ANKRD24, LAMA2, SLC45A2, POU2F3, BPHL, ETV1, MYO7B, SYNPO, GRM3, STXBP4, KIF1C, METTL25, PCLO, ATP23, TAF15, ARHGEF37, FAM185A, EDEM2, PDE1C, UBE2V2, NAPEPLD, NPM1, CAMK4, ADAM7, SLC52A2, HEPACAM2, WDR75, CTCFL, CENPC, JPH3, DNAH5, EYS, SEC14L1, ORMDL2, INTS10, HAS2, PLEKHG3, PDE7B, CMKLR1, RBP2, CEP250, CCDC116, FAM180A, HTRA4, ABL1, EHMT1, ATAD2, PRSS48, AGPAT4, ITGA7, CHEK2, AASDH, ASS1, NABP1, RERE, SEMA5A, AMZ2, NCOA6, PLEKHA2, MAP4K5, GPS1, NAPRT, TMEM132E, MRPS23, DPEP3, RALGAPA2, CCT5, NOS3, ATP8B4, PRX, SLC12A5, TLN2, STAU1, MIPOL1, SYCP2, CCDC33, POLR2B, ATRNL1, OSR2, PPP1R27, RNF144B, BCAS4, TBC1D20, UBE2Q2, DDC, ZFAT, DCXR, TNIK, NKX2-8, SLIT1, MORC1, FAM177A1, TDRD9, ACOT8, FBXL20, RALY, ERGIC3, KCNK17, CCDC169-SOHLH2, RBCK1, PPIAL4A, PAXIP1, MED1, TMEM237, RUNDC3B, KAZN, OSGEPL1, BET1, EDC4, USP42, PROS1, RNF19A, ZAR1, EGFL7, ZNF407, KRTAP9-8, ATP2A3, KCNK16, DDX31, UBP1, DOLPP1, MYO18A, TACO1, EVI2B, GABRA1, CUEDC1, ADAMTS13, ELMO3, UGT2A1, MOB1B, PHRF1, MVP, TRAT1, CCDC27, AHCTF1, MYBL2, ZHX2, ZNF217, NUDT21, TGFB2, RFNG, TRAM2, NYAP2, TLK2, C8orf34, ANKRD50, EME1, SLAIN2, MAML2, BLNK, STON2, NT5C1B, SPATC1, TBC1D22A, SULT1B1, TECRL, ANKIB1, MEIS2, MERTK, DCTN4, MYO1B, SRXN1, RPS6KA5, SLC9A2, SLC12A4, PRKCE, DCTN2, WDR20, SLC10A4, CBLB, ASB7, TIPRL, LY86, MIF4GD, MEGF10, USP38, SLC8A1, NUDCD1, OPRM1, MUC7, CST8, FGF19, KIAA1755, KCTD8, ASPH, ITGB4, ITPR1, DLX3, CDK6, ZDHHC1, MAP4K3, ADIPOR1, SLC9A9, UQCC1, C6orf132, GLCCI1, CRHR1, PYM1, CENPS-CORT, PPP2R5C, KLF4, SCTR, TTI1, TPSAB1, EXOC3L1, DOCK5, AVL9, PON2, GRIN2A, ANGPT4, JMJD1C, SMR3A, IFT172, USP32, SEC23B, LIMCH1, RAB4A, ANXA1, C1GALT1, PDLIM2, TCF23, SPMIP7, ENGASE, LAMB4, SPAG1, PRKCA, GPX2, PPP1R16A, ATG2B, KLHL12, SPOP, LGI4, CYP11B2, WDR72, MYOF, SLC38A6, SNX6, DLX6, WARS1, UBE3B, GLS, NID2, POLR2K, STEAP1, DNAH7, EIF4ENIF1, IFNAR2, EPHB1, PREX1, LAMC3, PDK4, STAT5B, LEO1, HIPK4, CSN1S1, TMPRSS11A, LIG1, CTNND2, ARHGAP18, CYRIB, MIB2, PLPP5, GRID1, TMC4, SLC25A19, CACNA1E, SERPINB2, PRDM5, THBS2, RGMB, TNS1, PLCE1, SEMA3A, MORN5, DGKG, HGSNAT, LY6E, ABRA, ST3GAL1, XKR7, DISP2, U2AF2, PIK3IP1, SCOC, MYC, CLEC16A, MBD6, WIPI1, RPTOR, CLOCK, RECQL4, CEP85L, P2RX1, BCL11B, MSTN, EPB41L1, TPSB2, POLR3F, GUF1, CCKAR, SNX7, GOLGA7, ENOX1, RBM48, EYA1, SLC39A4, ZC2HC1C, RAB1A, GABRA4, EGFL8, CDH17, ADAM2, MNX1, ITGB3, SFXN5, VPS52, ZP2, PRSS36, NFAT5, BAALC, CTSZ, NQO1, SLC12A1, UTP23, FCAMR, FRMD4A, BMP6, TSNARE1, PTPDC1, TMEM71, ARL5C, SLC14A1, NPAS2, DCAF6, ABHD12, OSBPL7, SNRNP48, UBE3C, PPAT, DDX59, DGAT1, RPA3, THSD7A, MAGI2, AHNAK2, RIC8B, PRORP, IGHMBP2, NSD3, DNAH11, LRRC17, CPA5, RIN2, KDM2B, ERICH5, REEP1, ENAM, SMARCA2, DOP1A, PEX1, UPB1, EIPR1, ATP9B, QTMAN, ALKBH4, C8orf33, KMT5C, ATP8A1, OPLAH, TXK, NDRG1, OR1J1, IP6K3, CIMAP1A, MAP3K14, MNT, ADAM9, RBBP9, TEX261, ABCB5, CTSA, TOM1, CH25H, ZNF107, CYP11B1, DNLZ, KAT2A, PSCA, EFCAB11, AKAP9, LRP1B, RASA4, CALCRL, TMT1B, AGBL1, RASGEF1C, CD46, MRM3, PPBP, DIAPH3, CACNA2D1, VLDLR, FDCSP, PLCD3, EBAG9, CRNKL1, GLS2, DPEP2, POLR2I, RBMS2, MYLK2, ZNF16, ZNF783, NEMP1, TGFB3, NUTF2, SLC13A4, SUFU, COX4I2, FBF1, GRIK2, RXFP3, PLD5, TMEM65, TMEM196, UGT2A2, NOTCH1, WDR7, COQ4, TBX5, BOP1, DNAJC2, JCHAIN, GRIA4, VWDE, SKAP2, SYNE2, CCDC141, TAF2, NCALD, CDK15, EIF3H, SUPT16H, CYP3A4, POLR1F, SNCA, GSKIP, SNF8, KCNH5, LYAR, CPSF1, SLC52A3, SLC22A23, SPATA32, CALM1, AHR, GLIS3, HSDL2, DTHD1, SCRT2, YJU2, SEPTIN9, PPM1A, CFAP44, ODF1, POP1, PBX3, AFG2A, KLHL38, ORC5, ACVR2A, TMTC2, TNNC2, RIC8A, TRAF6, GABRB1, RIF1, ART3, SLC24A4, ATP10B, VN1R2, LSG1, ADCY8, ARHGAP15, BRMS1L, PPIE, VMA12, ITPA, DAPL1, CHRNB3, MAP3K9, SGF29, COPS5, TANGO6, CD164, MAN1A1, NAA15, JAKMIP1, MRPS7, TC2N, MFSD2B, SV2B, LIPA, ATXN2, NOS1AP, FREM1, GNRHR, STAT4, TRAPPC13, ESRRG, CDH4, LRP1, EML4, POLQ, SLC5A1, WASHC5, GSDMD, ADAMTS20, TMPRSS11E, WDR25, COX18, DKK4, TIGD5, HIBCH, SPATA7, SGCE, YLPM1, SNTA1, ENY2, ZFP64, EIF3E, EIF2S2, RDM1, RPL8, MAPT, CATSPERG, EPB41, CLVS1, TEDC2, IKBKB, CALCR, SLC1A3, NOPCHAP1, TPSD1, BLOC1S1, DHX58, SIK3, ZNF652, IGFBP2, RNF114, ZNF804B, SYNRG, RFX7, C1orf50, LYPD2, CACNG4, GLI3, GABRA2, SLC12A8, MTHFD2L, NOL9, TPCN2, FNTA, STAM, CYP1A2, PAPOLA, FSIP2, SLC1A2, CCDC85A, SPIDR, LRRC66, RNF34, MED13, MLLT3, AOC2, THSD7B, BLTP1, PRRC2B, FBLIM1, FUT8, CTHRC1, COXFA4, ROR2, LCN1, TMF1, ZNF250, LRRC24, SULT1E1, TGM2, MRPL13, SPTB, DERL1, MMP23B, C4B, RAB5C, SRGAP1, AGPAT1, DENND3, SFI1, SAMD3, MIOS, STAR, MEGF11, ZNF707, NF1, MTHFD1L, SLC24A1, RSPO3, SLC26A3, CORIN, NUBPL, FN1, FRK, EPC2, L3MBTL3, SDK1, PKP3, CYP3A43, ZNF280D, SIGLEC11, PRKD1, FUBP3, ITPR3, PIGV, CHRNA3, DZANK1, EEF1D, MIS18BP1, DNAJC14, NIPAL2, KLRC1, IFT43, B4GALT5, PSMC1, GOLGA4, MGAT5, RBMS3, SCUBE3, ESR1, NFXL1, GAB1, CPSF3, SLA, PRMT7, EYA4, CXCL6, MRPL12, CYP3A5, MAMDC2, MYL10, FKBP1B, HS1BP3, NIN, MAGI1, CD177, SULT1A3, CHRNB4, NTSR1, MROH8, GPLD1, CCNE1, RNF8, NRBP2, ZNF236, RDH5, FRY, TMC1, DRD3, TCEA1, COLEC10, CLDND1, PAPPA, CSTL1, ABCC4, PARP8, PTPRD, RMND5A, IPCEF1, VPS50, RGS22, BIN2, SIDT1, KIF3C, NCOR2, SCIN, CEP68, PLCB4, ABI3BP, OC90, SCRT1, PTPRZ1, GPR107, PSMA4, CACNA2D3, GDF11, CNTNAP5, CDK14, ASAP1, CDH22, CCKBR, MTSS1, NPHP1, PON3, BET1L, ADNP, ASIC2, SPEN, PDIA2, MED6, SARNP, ST18, SLC26A4, NPAS3, SEC31B, CCDC169, PSMB7, GFUS, PRR5L, PLGLB1, NPAS1, TDP1, PRSS8, ADGRB1, PRPF38A, TONSL, MAML3, SEMA3C, PKHD1L1, RAD21, DCK, SIN3A, PCSK2, AP5M1, FAT4, NUCB1, PTPN12, HPSE2, UBE2C, FBLN5, IPPK, MRPL38, APBB1IP, RET, ANKAR, SPINK2, CORO1A, BPI, LAMB1, PTCD3, EFR3A, KCNIP3, COL6A3, USP3, CHKA, LNX1, PTPRB, CYP21A2, PLGLB2, GALNT6, TNFRSF19, LIF, NKAIN3, KIF27, VPS28, CDIPT, BCR, CES2, FLNB, LAMC1, TWF2, MYL9, SLC35B3, TRAF2, ZNF451, SH2D6, RRM2B, ADAMTS3, RB1, SPTLC1, GNPTAB, VWC2, ANKRD31, PCOLCE2, EPSTI1, TMEM33, UBA6, IL1A, DCC, DNAAF11, KIT, DYNC2I1, RASSF6, TIMELESS, SCFD2, INPP4B, SH3PXD2A, LCA5, FADS6, MPND, PSG2, DUS1L, SMARCC1, ITGBL1, COL14A1, PHOX2B, NOP9, BRD3, PPFIA1, AQR, KIF13A, CCDC40, SLC39A6, ZNF300, DIPK1B, PGD, LAMA4, SERPINA6, BOLA2B, PLG, KANSL1, FZD1, HHLA1, ARL9, BEST3, TRIM65, ICA1, CADPS2, LRRC56, TSPAN8, ZCCHC2, FGFR1, CYRIA, FMNL2, IKZF1, SMIM5, RPRD1B, TGM3, SLC35A1, HOOK3, AP3M2, SFRP1, PARD6B, HGH1, MRPS6, TTC7B, INTS6, EDN3, SEL1L2, PEX5, ITGB8, AZGP1, MMP19, HMGCLL1, GRM4, TRIM55, PLPP4, CHGA, HEATR5A, ALB, IKZF3, YDJC, CROCC, PPT2, PMPCB, CACNA1B, TRAK1, ABI1, UNK, ADAM20, CHGB, NOD1, ACIN1, DBT, SPATA18, ZNF43, CRACR2A, CNBD1, CRACD, GALK2, IDO1, RIPOR3, SV2C, CIAO2B, EFCAB13, DDX24, CDC16, TOGARAM2, PROM1, NARS2, AFP, COL22A1, CNOT4, UNC93A, RIPOR2, CMBL, TULP4, TRIB3, CFAP58, MAB21L3, NRDE2, PRLR, STRADA, TTC27, RGPD1, EIF5B, KCNK6, MRPL20, COBL, RAC3, ATG3, TRPV4, SLCO6A1, RBM26, EXT1, SLC9A8, DGKB, SMR3B, FASTKD5, CSMD3, PTGS1, N4BP3, DNAAF3, PMS1, TENM2, PRAG1, REV1, SCN1A, BOLA2, RIMKLB, NSF, MEOX2, MYO10, RXRA, EIF4EBP1, BPTF, LMBR1, POLB, CACNB1, MTA3, TAGLN3, HDAC9, PLAT, CYP7A1, PRKCH, NMT1, HCFC2, FHAD1, NBAS, RGPD2, FLT3LG, MIP, TMEM165, CBL, SLC4A4, KLC1, CLRN1, ARID5B, GRAP2, CEP135, OCIAD2, FBXO43, VPS13D, CIDEB, GLTP, OR1J4, SLC2A10, ALDH16A1, PTPRN2, UFL1, ATP10D, CFL2, HIRA, FBXL4, SPTLC2, PSMA6, GOLGB1, KCNN4, NSRP1, GPR158, ETFA, FAM234A, LRRIQ3, LARP1B, STK3, USH2A, DOCK4, TSPOAP1, CNIH1, YWHAQ, RP1, GRHL1, GCM1, CPED1, NPFFR2, STK31, CSN2, PTGES, OXR1, CYP2J2, YTHDC2, SAMD7, BICD2, DDR2, ZKSCAN5, MOV10L1, IFNLR1, CRPPA, FBXO32, RBFOX3, NEMP2, ERLN, ZNF133, RND3, TM9SF2, MYO1E, C4A, SMAD3, DNAJB6, DGAT2, CYC1, NECAB1, LRRD1, SIGIRR, NFE2L3, TECTA, NTAQ1, E2F3, LAPTM4B, TUBD1, EXOC5, SLC9D1, SLX1B, ARID1B, APIP, BFSP1, ATP5MJ, TMEM266, TRMO, HSD17B7, GPAT4, EPHA5, ARMH4, ARL16, INO80, SERPINA5, ANO9, PDPK1, MMP24, PDCL2, KCNV1, CEP170B, EPN1, GALNT17, KIF5A, SLC35F4, HBS1L, GRHL2, EBPL, TMPRSS11D, PPARD, TAOK1, GPNMB, PPP4R3B, TTC28, E2F4, ZFTRAF1, SACK1A, TUBB2A, TBC1D9, TUBGCP3, DPYSL2, VEPH1, EPGN, BBX, AREG, HAO2, KLHL22, CDH9, CDC6, TRIL, ADSL, DLX4, PLD1, ORMDL1, DNTTIP1, ISLR2, ZNF823, ADRM1, ZNF431, PUS10, BPIFB2, PRDM2, TTLL9, PBX1, NDUFV1, FAXC, MCTP1, PIP5K1B, TOP2A, MGAM, KCNK10, SPRING1, SLC52A1, LMNTD2, DOHH, GARIN5B, CARD19, GRAMD1A, SORBS3, PDRG1, PLEKHB2, SNAI1, PTPN9, TOMM34, ERG28, CCDC175, GLOD4, TATDN1, CXCL5, IQUB, GABRG1, GPC6, GCLC, PEG10, CCNF, KHDRBS3, PFKL, TUBB1, SNX13, BLMH, DNAH17, EXD3, LRSAM1, MED27, CAB39L, YAP1, IARS1, DLGAP5, SPTLC3, FRYL, LGALS3, KRIT1, AK8, PLB1, KIF18B, FSTL5, TERF1, SHLD1, GRXCR1, ABHD5, SLC39A11, ARHGAP31, ISCA1, MROH1, JARID2, ZNF365, SEMA3E, FAM133B, XRCC3, FASN, RAB31, DUSP2, CHLSN, RNASET2, EXOC1, ARHGDIG, XPNPEP1, TRIM27, SNX21, BTF3L4, TLK1, GUCD1, SLC30A8, PLXNC1, PKDCC, DNAI2, CASD1, KAT6A, TLX1, LCAT, PML, TNIP3, UBR5, POTEB, KIAA0825, TRPA1, ABCB1, ARHGAP39, MYO3A, TTYH2, TFPI2, PABPC3, HSD17B3, SCAF4, THAP1, NSUN6, SDK2, PSMD11, C17orf78, VDAC3, MAP1LC3B, LRRC14, RABGAP1L, STEAP1B, RGPD6, PABPC1, WDFY4, SUZ12, VWA5A, ADAMTS2, PAK1, CAMSAP1, VPS13B, SCFD1, MEIS1, RHBDD2, CHRNA5, MMADHC, CHURC1, MRGBP, MYO5A, HNF1B, ADGRD1, SNX31, ASPSCR1, FOXH1, DDRGK1, SIPA1L3, POTEH, FBRSL1, TNNT1, ARHGAP5, ADCK5, ZMAT4, METTL2A, SECISBP2, IGF1, ATP11B, CEP112, TMPRSS11F, EBI3, VSIR, INTU, GOLM1, ABLIM1, ARHGEF10L, TCF7L1, SLC51A, DAAM1, NUS1, KDR, MROH6, GRIP1, CHIC2, PDCD10, ADAMTS18, TCOF1, FLYWCH1, WWOX, SLX1A, TRPC3, LRWD1, PSMD13, FKBP1A, BNIP5, KIF3B, DLD, TANC2, NFKBIA, TMEM232, DYNC1I1, CELA1, MAF1, FIP1L1, CDCA7L, EHF, IDO2, NINJ1, GRIA1, INTS14, XRN2, SGTB, SERPINA4, MAD1L1, NCOA5, CDH24, HSF1, CHMP4B, FARS2, ASNS, IQCF1, CIZ1, BPIFB4, IQGAP2, SULT1A1, ARL6IP4, PYGB, SEMA4D, MTMR12, CTRL, IL12RB2, RBM33, NT5C1B-RDH14, SLCO1A2, APOH, CBY2, SAMD12, PRKN, VIPR2, EGLN3, YIPF7, CDX1, FUBP1, SLC29A3, MSRA, USP6, ECM2, C8orf76, NEDD4, ZNF644, ATF7IP, PTGDR, EAPP, SNTB1, SUSD3, NEDD9, SGCD, PDE11A, PAX1, LRRC74A, ZFYVE26, DPYS, LRCH1, CYP7B1, GZMH, PUF60, CWH43, RBM22, DTD1, ARFGEF3, RUFY3, GOT1L1, CACNA1C, TRAPPC12, SLC13A3, MACROD2, ZPBP, R3HDM1, MRPL27, SULT1A2, CHD6, AAR2, MTR, KLF10, WDR35, KYNU, SLC20A2, MBIP, AMBN, SLC9A4, PNLIP, TTLL2, PCNX1, AXIN1, LRP12, MYO16, ADGRL3, AATF, OCIAD1, SMURF2, AFDN, TMEM208, AZIN1, RNF32, ZNF572, DOCK9, TLE3, AKAP6, DPP6, SNX10, RSPO2, SMG9, TBX18, SPATA17, PTPRT, NEK6, GABRA6, PIBF1, LNPK, GPR62, SLC25A32, TFG, ESYT2, TMEM163, SHH, ANKHD1-EIF4EBP3, PERP, BAZ1A, PABPC1L, IGF2BP3, QRFPR, ENPP2, MBD2, VIP, FGGY, NAA20, RAB22A, MYO1G, NOC4L, ATP6V1C1, RIMS4, CIBAR1, IREB2, DHDH, INPP1, VAPB, ZNF627, SPECC1L, RPL30, SHANK2, AOAH, PITPNM2, MFSD8, FAT3, CPQ, CLEC4F, KRT32, UGGT1, PTK2, SGSM2, DENND2D, RAB11FIP1, COL5A1, CCDC57, TPSG1, RCOR1, MYOCD, ITPK1, CRLS1, MAFA, CDH26, FANCM, MYOZ3, CFAP107, CD44, RALGPS1, KBTBD13, CXCL8, CCDC146, RECQL5, ANO1, SH2D4A, UBAC1, ESRP1, PTPN13, CENPT, MRPS24, RHOJ, HNRNPL, USB1, PCSK5, RALYL, DNAJC17, STX8, RARA, FER, RUSF1, TNFRSF11B, GGA3, DCLK1, DLK1, GRB10, ZFYVE9, SH2B3, TRPS1, GCKR, SYNE1, TPGS1, DCAF7, RGPD3, TRIB1, ERLIN2, TNNI3, ANGPT1, EFCAB3, POLDIP2, LRIG3, CPNE5, HEY1, WFDC3, HRAS, KIF16B, CRAT, BPIFA3, MALSU1, ZC3H8, SLC24A5, RRAD, COL1A2, KIFC2, TEC, CFAP61, PKHD1, BEND4, CEBPA, UTRN, ZC3H3, CEP170, FAM151B, MRGPRD, TET3, NAV2, MYO1D, RNF24, NUP205, HSPA4L, VSTM2L, SGCB, ATRN, SHARPIN, FHOD1, FBXL6, BATF, SQLE, VAMP8, GPAA1, SRP72, ZFPM2, PLXDC1, QSOX2, SYT17, USP8, THRAP3, CBX3, ZNF100, RELN, RMND5B, MCM9, PPP1R42, PAICS, DUOXA2
Column: pgen.1005277.s001.xls-Table_S1E-aCGH-Amp-Unnamed_1

Paper: PMC4452692 (part 1 of 2)
